Source: Rummagene, which extracts columns of genes from supplementary tables. Genes are given as human symbols even where the study used another organism, and not in the table's order.

Genes (13): CCL2 CCL5 CXCL10 IL10 IL13 IL17A IL1RN IL2 IL5 IL6 IL7 IL9 VEGFA
Column: v319.xml-TABLE_2-Inflammatory_Mediator

Paper: PMC10841201
